Paper: PMC13782605
Gene lists read by software from the paper's tables and supplementary files (Rummagene). Names were converted to human gene symbols, whatever the organism studied; row order is not kept.

Column: mmc5.xlsx-Table_S4-Unnamed_2
Genes (6): GATA2, TAL1, LMO2, ERG, RUNX1, FLI1
